Source: Rummagene, which extracts columns of genes from supplementary tables. Genes are given as human symbols even where the study used another organism, and not in the table's order.

Genes (439): ABCB10, ABHD18, ACTC1, ACTN1, ACTR3, ACVR1C, ACVR2B, ADAM19, AGBL5, AGK, AGL, AGO3, AHCTF1, AKAP1, AKAP5, AKAP6, AKT3, ALDH1B1, ALDOA, ALKBH5, ANKRD36, ANKRD36B, ANKZF1, APOOL, ARFGEF3, ARG2, ARHGEF17, ARIH2, ARK2N, ARL10, ARMC1, ARPP19, ASB5, ATF2, ATL2, ATXN7, B3GALNT2, B3GALT5, BCOR, BHLHA15, BNIP3, BNIP3L, C1orf226, C2orf72, C3orf52, C5orf24, CA9, CACNA1C, CACNB2, CALD1, CAP2, CBL, CCDC110, CCDC85C, CD82, CD9, CDC42EP3, CDK18, CDK2, CELF1, CELSR2, CEP250, CFL2, CHML, CHORDC1, CIPC, COL4A6, CPEB2, CPEB4, CPSF7, CREBZF, CSDC2, CSRP1, CSRP2, CTAGE6, CTPS1, CTSV, CXADR, CYP2J2, DAAM1, DAND5, DARS1, DCAF1, DDR1, DDX18, DEGS1, DGKD, DGKG, DGKH, DHFR, DIPK2A, DNAJB5, DNAJC22, DNM1L, DOCK3, DPYSL5, DTNA, DTWD2, DUSP3, EAF1, EGF, EGLN1, EGLN3, EIF4A2, EML2, ENO2, EOGT, EPHB1, EPM2AIP1, EPPK1, ERO1A, ESYT1, ESYT2, ESYT3, EXOC6B, FAM162A, FAT3, FAXC, FBLIM1, FBXL22, FBXO22, FBXO28, FBXO32, FEM1B, FGF11, FHIP1A, FLNA, FLVCR1, FMN1, FOXN3, FZD6, GABBR1, GAPDH, GDNF, GEM, GLS, GNB5, GNG4, GOLGA8A, GOLGA8B, GPATCH2L, GPI, GPR75, GREM1, GRIK5, GTF3C3, GYS1, HACD1, HAT1, HILPDA, HNRNPLL, HSPA4L, HSPB3, IARS2, IDH2, IGF1R, IGFBPL1, INHBA, INSIG2, INTS6L, IPO7, ITGA3, ITGA8, ITGB1BP2, ITPR1, JADE3, JPH2, JRKL, KCNMA1, KCNQ4, KCNQ5, KDM3A, KHDC4, KIAA1191, KIAA1958, KIFC2, KLHL23, KLHL30, KLHL38, KLHL42, KMT2A, KPNB1, KTN1, KY, L2HGDH, L3MBTL1, LANCL1, LDHA, LIG3, LMO1, LNPK, LONRF1, LPP, LRIG1, LRP2BP, LRPPRC, LRRC8B, LRRN4, LSM11, MACF1, MAP3K20, MAP3K9, MBNL1, MCAM, MCHR1, METAP1, METTL24, MICAL3, MINDY2, MMP12, MNMIP1, MOAP1, MOG, MORF4L2, MPL, MPP3, MPP7, MROH7, MRPL49, MSI2, MSRB3, MTCP1, MTMR1, MTSS2, MTX2, MXI1, MYBL1, MYLK, MYO19, MYOCD, NAV2, NCKAP1, NDUFS1, NEK4, NEMF, NFATC2IP, NHS, NHSL2, NICN1, NIPA1, NIPAL4, NKTR, NNT, NOM1, NOS1AP, NPAS4, NRBP2, NTF3, NUP210, NUP58, OPA1, OTUD4, OXCT1, OXSR1, PAK3, PALLD, PARD6B, PATJ, PAWR, PBRM1, PCDHGC5, PCP4, PDE12, PDE3A, PDK1, PDK3, PDLIM3, PDP2, PEX13, PFKFB4, PFKP, PGAM4, PGK1, PHC3, PKIA, PLEKHA3, PLOD2, PLPP4, PLXNB3, PM20D2, PNCK, PPFIA4, PPIG, PPP1CB, PPP1R12A, PPP1R12B, PPP1R2B, PPP1R3B, PPP1R3E, PRKAA2, PRKAG2, PRKRA, PRR32, PTBP2, PTCHD1, PTP4A1, PTPN14, PTPRF, PTPRN, R3HDM1, RAB15, RAB27A, RAB3B, RAB9B, RAD54L2, RAMP1, RANBP2, RASSF3, RBM12B, RBM24, RBMXL1, RDX, RHBDD1, RIF1, RIMS2, RIMS3, RLF, RNF214, RNF217, RNF38, ROPN1B, RPE, RPP14, RPRD1A, RYR2, RYR3, SACK1G, SACS, SAMD10, SATB2, SBSPON, SCHIP1, SCRN3, SEMA4B, SHROOM3, SIAH2, SINHCAF, SLC15A4, SLC16A1, SLC25A12, SLC25A23, SLC25A4, SLC25A40, SLC29A2, SLC2A1, SLC36A4, SLC38A1, SLC41A1, SLC4A7, SLC5A3, SLC6A8, SLC8A3, SLMAP, SMARCC1, SMG1, SMOC1, SNAPC3, SORBS1, SORT1, SPAG4, SPATA4, SPATA46, SPECC1, SPEG, SPINK2, SPOCD1, SRF, ST6GAL2, STARD4, STBD1, STON1, STX3, STXBP5L, STYX, SUGCT, SV2A, SYNM, TAF5L, TANC1, TANK, TCEAL2, TCEAL6, TCERG1, TENM2, TFRC, TLN1, TMEM40, TNC, TNIK, TOM1L1, TPM2, TPPP, TRAF5, TRIM46, TRIM9, TSGA10, TSPAN2, TTC7B, TTPA, UBA3, UBP1, UBR1, UBR3, UBR5, UCHL5, UHRF2, USP12, USP28, USP37, VAMP1, VCL, VLDLR, VPS13A, WDR26, WDR6, XK, XRCC5, YAP1, YEATS2, ZBED4, ZBTB26, ZDHHC23, ZFP28, ZNF233, ZNF292, ZNF382, ZNF395, ZNF417, ZNF445, ZNF514, ZNF548, ZNF550, ZNF551, ZNF587, ZNF654, ZNF717, ZNF774, ZNF860, ZRANB2
Column: pone.0332494.s007.xlsx-FDR_BH_小于0_0001-与PDK1正相关

Genes (413): ABCA10, ABCA6, ABCA8, ABCA9, ABCG1, ABCG5, ABHD17A, ACTR1A, ACVRL1, ADAD2, ADAMTS2, ADAMTS5, ADAP1, ADAP2, ADD3, ADH1C, AFAP1L2, AGTRAP, AIF1, AK8, AKR1C1, ALDH16A1, ANXA7, AP2A2, AP5S1, APBB1IP, ARAP1, ARHGAP18, ARMC5, ARMC7, ASAP3, ASPSCR1, ATP6V0D1, B9D2, BACC1, BLOC1S2, BMP1, BMP7, BORCS7, BSCL2, C15orf61, C17orf58, C1QA, C3, C4BPB, C6orf132, CALHM2, CAPS, CARD9, CCDC152, CCDC170, CCT6B, CD14, CD209, CD248, CD34, CD40, CD55, CDC42EP2, CEP41, CES3, CETP, CFAP184, CFAP43, CFAP92, CFD, CHMP6, CHST7, CIMAP1D, CLCA1, CLEC14A, CLEC3B, CLN3, CMTM2, CMTM3, CNDP2, COMMD9, COPE, CORO2B, CORO7, COX4I2, CREB5, CRYBB1, CRYL1, CST3, CTDNEP1, CTNS, CTSH, CYB561, CYB5D2, CYBC1, CYGB, CYP21A2, CYTH1, DAB2, DBN1, DCN, DDAH2, DDX49, DEFB1, DENND10, DERL2, DHRS3, DLGAP1, DNAAF11, DNAJB12, DNLZ, DOHH, DOK1, DOLK, DUS3L, EBF3, EFCC1, EFNB1, EGFL7, EGLN2, ELANE, ELMO1, ELN, EMILIN2, ENG, ERMAP, EVA1B, F13A1, FAM110D, FAM124B, FAM180B, FAM20A, FAM32A, FAM43A, FAM43B, FBLN2, FBN1, FCGRT, FGD5, FHDC1, FLT3LG, FLYWCH2, FMNL1, FOLR2, FRAT1, FSTL1, FUCA2, FUOM, FYN, GABARAP, GALC, GALK1, GALNT16, GAS7, GET3, GGTA1, GIMAP1, GIMAP8, GIPC1, GJA4, GLMP, GMFG, GPBAR1, GPIHBP1, GPR108, GPR153, GPR34, GRIN2D, GSC, HDAC7, HIC1, HPGDS, HS6ST1, HSPA12B, HTRA3, ICAM2, IFNGR2, IGF1, IGFBP6, IL10RB, IL20RB, IQCK, ITM2A, JDP2, JUND, KAZALD1, KAZN, KCNJ9, KCNQ1, KEAP1, KIF3B, KLF2, KLF4, KLHL35, LBX2, LENG1, LENG9, LGALS9, LILRB5, LIPC, LMAN2, LMO2, LMX1A, LRP1, LRRC27, LRRC4, LRRC73, LSP1, LTC4S, LYVE1, M1AP, MACO1, MAD1L1, MAN2B1, MAP2K2, MAPK3, MAPK8IP1, MARCKS, MBD3, MCOLN1, MED11, MEDAG, METRNL, MIIP, MILR1, MMP2, MOB3A, MOB3C, MPDU1, MRC1, MRC2, MRM3, MRPL54, MRPS18A, MS4A4A, MTG1, MXRA5, MXRA8, MYDGF, NAA60, NAAA, NAGLU, NAIF1, NCF4, NECAP2, NHLRC4, NINJ2, NOSTRIN, NPC2, NR2F6, NUTM2A, OAF, OAZ3, ORAI1, ORAI3, PALM, PAPSS2, PCDH12, PCDHGC3, PCOLCE, PCSK6, PDE9A, PEX11G, PEX16, PGLS, PHACTR2, PI16, PI4K2A, PINK1, PITPNC1, PLA2G15, PLA2G2A, PLA2G5, PLAC9, PLD2, PLD3, PLEKHG1, PLTP, PNMA8B, PODN, POMT1, PRCD, PRG4, PROCR, PROSER2, PRR29, PRSS36, PSAP, PTGES, PTPRH, PTPRZ1, RAB3IL1, RAB4B, RABEP2, RADIL, RAMP2, RBP7, RCVRN, REX1BD, RGL1, RHBDF1, RHOC, RNASE1, ROBO4, RPH3AL, RTL5, S100A13, S1PR2, SAR1A, SCAMP2, SCAMP4, SCARA5, SDF4, SELENOP, SERTAD1, SESN2, SF3B5, SH3GL1, SH3TC1, SHLD1, SIGIRR, SIGLEC1, SIGLEC11, SIGLEC16, SIRPA, SLC1A7, SLC29A3, SLC51A, SLC52A3, SLC61A1, SLC8B1, SLC9A9, SMARCD2, SMG6, SMIM7, SMURF2, SNAPC4, SNX21, SNX24, SOBP, SOX18, SPNS1, SPON2, SSBP4, SSU72, ST3GAL5, ST7L, STAB1, STK32B, STN1, SUFU, SULT1A2, SVEP1, TAMALIN, TAX1BP3, TBXAS1, TCTN1, TCTN3, TEN1, THSD1, TIMM13, TIMM22, TIMP3, TIPE2, TK2, TM2D2, TMED1, TMEM150B, TMEM184A, TMEM203, TMEM250, TMEM37, TMEM53, TMEM88, TMEM9B, TNFAIP2, TNFAIP6, TNFRSF1B, TNFRSF8, TNFSF9, TNNT3, TNXB, TOR2A, TPGS1, TPPP3, TPRA1, TPST1, TRAPPC5, TRIM50, TRIM8, TSKS, TSPAN14, TSPAN33, TSPAN4, TXNDC12, UBE2J2, UBXN6, VASN, VIT, VSIG4, VSIR, WDR13, WDR81, WDR83OS, WNT10B, WNT11, WNT2B, XPNPEP2, YIF1B, YJU2, ZCCHC24, ZDHHC1, ZNF385A, ZNF414, ZNF423, ZNF668, ZNF688
Column: pone.0332494.s007.xlsx-FDR_BH_小于0_0001-与PDK1负相关

Paper: PMC12448963
